Paper: PMC6825662
Gene lists read by software from the paper's tables and supplementary files (Rummagene). Names were converted to human gene symbols, whatever the organism studied; row order is not kept.

Column: IJPH-48-1704.nxml--locus_gene
Caption: Isfahan and Hamedan provinces, respectively. DFNB2, DFNB3, and DFNB9 were ranked next after DFNB4. **Table 3**  Maximum SLINK and LOD score (two-point and multi-point) values for the linked familiesDFNB4DFNB2DFNB9DFNB3DFNB7-11
Genes (6): LRTOMT MYO15A PJVK RDX SLC26A4 TECTA

Column: IJPH-48-1704.nxml--Gene
Genes (5): MYO15A MYO7A OTOF SLC26A4 TMC1
